Source: Rummagene, which extracts columns of genes from supplementary tables. Genes are given as human symbols even where the study used another organism, and not in the table's order.

Genes (6): CUBN ITPR2 POLD3 ROBO2 ST8SIA6 TRDMT1
Column: fgene-12-614087.nxml--Located_gene
Caption: MLM and FarmCPU methods identified nine significant SNPs associated with IMF (Figure 2 and **Table 6**)  Genome-wide significant SNPs associated with IMF–ITPR2POLD3ST8SIA6CUBNTRDMT1ROBO2

Paper: PMC8010252
